Paper: PMC7354720
Source: Rummagene, which extracts columns of genes from supplementary tables. Genes are given as human symbols even where the study used another organism, and not in the table's order.

Column: EC-19-0549.nxml--Gene
Caption: HSD11B1, HSD17B5, PGR and StAR. The specifications of primers and amplicons are given in **Table 1**  Primers for quantitative RT-PCRARCYP19CYP11A1ERαERβGLUT4GPERGRHSD3BHSD11B1HSD17B5PGRStARTBP
Genes (9): AKR1C3, AR, CYP11A1, CYP19A1, GPER1, HSD11B1, PGR, SLC2A4, TBP
